Paper: PMC10895467
Source: Rummagene, which extracts columns of genes from supplementary tables. Genes are given as human symbols even where the study used another organism, and not in the table's order.

Column: mco-20-04-02725.nxml-Table_III-Gene_symbol
Genes (9): NUP205, NUP98, NUP133, RANBP2, U2AF2, NUP153, NUP93, NUP107, NXF1

Column: mco-20-04-02725.nxml-Table_IV-HCC
Genes (35): CD163, KIR3DL1, CSF1R, KIR3DL3, CD19, CD86, NOS2, HLA-DRA, KIR2DL1, CEACAM8, PTGS2, HLA-DPB1, KIR2DL4, ITGAM, CD68, CD8B, KIR2DL3, IRF5, KIR3DL2, CD8A, ITGAX, CD3E, HLA-DQB1, VSIG4, IL10, MS4A4A, NRP1, KIR2DS4, CD3D, CD1C, CCL2, CCR7, CD79A, CD2, HLA-DPA1

Column: mco-20-04-02725.nxml-Table_V-HCC
Genes (31): CCR8, TNFRSF9, DUSP4, FGFBP2, FOXP3, STAT1, IFNG, TNF, CCR7, GZMK, STAT5A, TBX21, IL7R, CXCL13, CX3CR1, GZMA, STAT4, FCGR3A, CXCR3, IL2RA, STAT6, HAVCR2, CD69, SELL, MYADM, LAYN, LAG3, TGFB1, BHLHE40, CD4, CXCR6
